Paper: PMC12562911
Gene lists read by software from the paper's tables and supplementary files (Rummagene). Names were converted to human gene symbols, whatever the organism studied; row order is not kept.

Column: cimb-47-00843.nxml-Table_2-Genes
Genes (7): ETNPPL FNDC1 FGF21 SAA2 ITIH4 INHBE RNF125
